Paper: PMC12628888
Gene lists read by software from the paper's tables and supplementary files (Rummagene). Names were converted to human gene symbols, whatever the organism studied; row order is not kept.

Column: 12863_2025_1380_MOESM8_ESM.xlsx-Sheet1-Unnamed_5
Genes (17): GGCT, GCA, GLS, AGA, GCG, GLYAT, TGM2, SERPINA1, GUCY2C, UGT8, GAA, MPG, TBX1, CAT, QPCT, TSHZ1, CGA
